Paper: PMC6170800
Source: Rummagene, which extracts columns of genes from supplementary tables. Genes are given as human symbols even where the study used another organism, and not in the table's order.

Column: rep-156-313-t003.xlsx-Suppl_Table_3-Unnamed_2
Caption: Supporting Table 3
Genes (591): TLE1, ATP6V0D2, ARRDC3, DEFA3, VKORC1L1, NUF2, EDNRA, NPL, MBP, IVNS1ABP, CSTA, SLCO2A1, CYP17A1, PYGL, ABAT, CORO1C, PPARGC1A, HSD17B1, TNC, HELLS, AURKA, LRRC3B, SCPEP1, TAF4B, KIF15, MGST2, WNK2, AHSP, GALNT12, PPP1R27, BRINP1, LYRM9, SBSPON, IGFBP5, PAQR8, PEX11A, LHFPL1, SLC67A1, CAD, ZBTB10, TES, BAAT, PRR5, NPPC, TMEM184A, CCNB2, HENMT1, RHOBTB1, S100A13, STN1, COL13A1, MAFF, ID1, LAPTM4B, POU2AF3, SEMA4D, HAPLN1, CPM, RARG, SERPINE2, PLOD2, ACTA2, CSRP2, DLK1, SLITRK6, ABCG2, LPCAT4, TPX2, FRY, TENT5C, ZNF618, ACOT2, PLA2G4A, HSPB2, MYLIP, CFH, RENBP, SLC35D1, ENDOG, BAIAP2, TENT5A, NDC80, RFC4, RGN, TCF19, MAPK14, RNASEH2C, ANXA3, OGDHL, UBASH3A, PMP22, PER2, FGA, SLC2A4, MARK3, SERPINA5, DHRS7, GM2A, ACTC1, RRM2, TMC6, INHBA, MYH7, PALLD, LAMB3, LYN, GPRC5C, SMYD5, GCLM, LDHB, ETV4, CCL28, COTL1, PRDX1, MPZL1, OXCT1, GLB1, FGF7, TPM4, AQP5, HIBADH, PGAP6, COL9A2, CA5B, SHCBP1, SEL1L3, ABLIM3, ETNPPL, SLC3A2, DAB2, LPAR1, SMC4, STX11, HTRA1, MKRN1, SMYD2, CD36, ALDH6A1, GPT2, SERPINB9, MAGED4, BUB1, FCN3, MKI67, TAGLN3, GCM1, SLC13A4, TNFAIP6, COPZ2, MYL9, PDE6D, FHDC1, TASOR, C4BPA, KIF21A, SERPINC1, BEND5, HBB, DPH1, GLIPR1, PHLDA2, ALAS1, SLC8A3, COL4A1, MLLT10, AIF1, KIF11, HBA2, IGF2BP2, DCN, TCN1, SPAG5, ALDH3A2, PTGS2, STK38L, CPN1, SLCO3A1, DDIT4, MET, INF2, CST6, PLSCR1, TULP1, CIT, BIRC5, TENM4, MELK, FMO1, TYMS, SH3KBP1, TLCD4, PCOLCE2, TCAF1, EPB41L3, ADCYAP1, CARMIL1, ANXA1, IRS1, RAP1B, PTPN13, SEMA3E, H2AZ1, GPR162, UAP1, ATP1B1, NMU, CTSA, CYP1B1, KYNU, IGFBP2, ACADSB, SGCE, COL4A5, CD320, NLRC5, AFP, ARL4C, FRYL, ALDH9A1, MCOLN1, PROS1, ZG16, SRM, NCAPD3, CLU, NDST2, PM20D1, S100A4, KIF20B, SLC7A2, GNG11, TMEM82, ITGA4, CTH, EBPL, ABCB1, MCM7, S100G, RRAGD, PIM1, RBP1, BMP4, NCKAP5L, ACTG2, ELF5, E2F1, EPB41L1, EGR1, EFEMP2, CTPS1, CTSV, PLS3, IQGAP1, DDT, LRRFIP2, MEST, MXRA8, DISP1, XBP1, CKB, SLC31A2, NOXA1, AKR1C1, FBP1, PLA2G7, RALGDS, DOCK8, STEAP1, ITGA2, ECM1, COL3A1, COL12A1, MAD2L1, SLC7A11, MRAS, ID2, VEGFA, COL6A3, SELENOP, CYP19A1, UBE2C, CADM1, CTBS, CXCL14, ZYX, TF, MYBL2, ARHGAP24, MYL6, SLC3A1, EEIG2, THY1, NPY5R, LPGAT1, APOB, LCP1, KLF10, PMEPA1, ZDHHC2, GNAI1, PDLIM7, CFHR5, FXYD6, LUM, GHR, ZFP42, E2F8, G0S2, CDCA2, HMOX1, JPT1, HS2ST1, CCL2, PLAC9, S100A14, NDRG2, DUSP6, PHACTR1, ANXA8, ALOX12, ITGA6, CH25H, MAGED1, TMEM184C, MDK, RFC3, TMED8, ENTPD3, TUBA1C, GBP6, POC1B, PON2, ALDH1L1, CYP11A1, BCL6, UBE2T, CHRM3, LHB, UNC93A, SLCO2B1, NRIP3, PPP1R21, MCM3, CRYL1, HABP2, TP53BP2, ME3, RBP4, CASP7, GOLIM4, CCDC80, SCNN1B, FBXO27, CCNE1, NT5E, SLC39A2, PPA1, ATP6V0A4, CNBD2, TAGLN, CENPW, FUT8, SLC27A6, MAOB, MTHFS, DCHS1, EMP3, KIFC1, KCTD14, CTSZ, WWC3, CD247, ADGRG1, FGFR1, CAPN2, MBOAT1, CCND3, CPD, SMS, NINJ1, GZMB, PRKCI, BUB1B, MBD2, PSMB9, DPP4, FKBP11, MTMR7, TIAM2, IL1B, BFSP1, ICAM2, ENAH, SLC26A2, SATB2, RHOBTB3, KHDRBS3, CTSD, NCAPH, RNF144B, COLEC12, ID3, FN1, DNASE1, GALT, GNG12, FLRT2, GPC4, CCND2, DOCK6, FUT9, MCM5, PRC1, GSTA1, ARPC1B, CCL4, PLA2R1, GLA, FBLN1, GK, PTPRJ, SLC46A1, AFAP1L1, TPM2, CKAP2, MGST3, GNS, HPCAL1, PNLIP, APBB1IP, GALNT7, S100A1, COL8A1, ITIH2, COBLL1, SLC20A1, CEACAM1, KPNA2, ECT2, ORAI1, PLXNB1, KIF20A, CTSL, AGR3, PLA2G10, ENPP2, GPX3, BIN2, DHFR, NME1, PLCL2, PLK1, FKBP1B, HOMER3, CLDN3, NEK6, FGG, ABCA1, CDS2, ZBTB16, GPM6A, CTSG, FCER1G, ANKRD55, LAMA1, LITAF, APOBR, EOGT, SLC37A2, TUBA1A, TGFB2, NQO2, IL22, EGLN3, CNDP2, FABP5, MXRA5, PLXNA2, CD81, FSTL1, SRPX, PLAU, PXDN, SELENBP1, EFHD1, CDC45, BGN, CCL8, FCGBP, BTK, NIPAL1, SLC7A9, CLYBL, TNFRSF14, SKA3, CKMT1B, DDC, LURAP1L, BCL3, KLF5, ABCB10, STBD1, RFLNB, SLC17A5, CPVL, HINT3, ADI1, HBZ, SLC25A21, HACD1, DHRS3, FABP12, CHST8, PLEKHA7, CA4, VEGFB, SYN2, SGK1, RAB6B, TMSB4X, ARHGEF40, WDFY2, ARG2, ITM2A, DOCK1, ST3GAL6, ADCY10, CKAP4, PLD3, FAM184B, AKT1, CCN1, ACOT7, SVIL, IL10RB, TTK, PTMA, PFN2, IGF1R, B2M, SPRY1, FZD2, TMEM139, NABP1, PRSS23, PCBD1, FBN1, FFAR2, MITF, S100A6, NCOA7, UPK1A, ACP5, ETS2, POR, B3GNT7, NEDD9, VAV3, TMEM144, S100A12, COL5A2, TLE2, ASS1, CSNK1E, TM6SF1, TAP1, NCAPG, ERRFI1, HSD3B1, SLC28A3, CCNA2, PLAUR, ANGPT1, PEMT, LY96, RDH16, AKR1D1, LRP2, PTHLH, CAV2, UGP2, FMOD, POSTN, ENTPD1, EFCAB5, PPT1, CNDP1, DPYSL3, AADAC, MAB21L2, FAM227B

Column: rep-156-313-t004.xlsx-Sup_T4_cluster_1_x-Gene_Symbol
Caption: Supporting Table 4
Genes (166): CSNK1E, GJB4, TMEM82, MDM2, GNAI1, ELN, PTP4A2, VCF1, COBLL1, RXRA, MRTFA, RCOR1, ARPC2, TMPRSS15, EFHD1, DTX2, GULP1, KLF5, ARPC1B, TNFRSF21, TCF7L1, CRK, PUS1, PPP1R14A, PPP1R21, CAV2, SMAD3, VASP, TMC4, PPP1R27, MARK2, NHLRC2, AP2S1, EDNRA, LIMA1, PPP1R12A, DOCK1, CEBPG, KDM4C, ITGA2, TMEM68, GALNT7, RASA2, AIF1, RAP1B, RELA, WNK2, GPR174, MYZAP, ABI1, VPS26B, MYH9, DET1, MYO1E, DACT3, NRAS, PIK3C2B, DPP4, MBNL1, N4BP1, NACC2, ACADSB, TENT4A, MYH7, TPM4, TES, G0S2, IQGAP1, FAM20B, POC1B, MAPK12, OSTF1, PERP, CNR2, CADM1, NDST1, CEP164, NPAT, RALBP1, MOB1B, IGF1R, ARPC5, ELF5, PIK3CB, APBB1IP, MPEG1, GDF11, ANKH, ETNPPL, CDH1, DOCK8, MPZL1, BTBD3, DDX4, LUZP1, DDIT4, RPAIN, UBASH3B, BIN2, ARRDC1, TAF4, NQO2, IRF6, KLHL36, KCTD10, TASOR, CRTC3, PNRC2, TMED8, UNC45A, XIAP, NPPC, NINJ1, COPZ2, NR1D1, PLEKHA3, ATXN1, ADGRG1, RNF24, NDST2, ABCG1, ACTR2, ABR, SRPK2, BRWD3, XPO6, ETS2, EIF4EBP2, CAPZB, ST6GALNAC4, HSPA4L, SP4, ALDOA, LAMB3, TMEM184B, XAB2, ZMYND8, DESI2, ME3, APOBEC4, MYL6, COTL1, TMTC3, RAP2A, SLC7A2, SNX2, PRKCI, RIOK3, CYTH1, GPT2, WDR1, PNLIP, MBD1, RCCD1, FBXO45, CPM, MYH6, RNF19A, SGMS2, PFN2, AKT1, GABPB2, ARHGEF12, CDK2AP2, SSMEM1, PRKD3

Column: rep-156-313-t004.xlsx-Sup_T4_cluster_2_x-Gene_Symbol
Caption: Supporting Table 4
Genes (221): RIPOR2, PGAP4, USP2, LY96, PLEKHG6, SAXO6, MYO9B, SLC7A11, ZYX, ST3GAL6, DQX1, SEC24C, PDIA6, PTGR3, TRIB1, PRR15, GPX1, TSPAN14, CNBD2, FAM32A, CBX4, DACT3, FUT8, CYP4F3, FXYD6, FLNA, PDE6D, KCTD12, CGGBP1, PRKCE, CACUL1, CBLB, ARHGAP21, PHEX, TIAM2, AMOT, SYN2, CYRIB, SLX4, SMAD5, HIF1A, TMEM187, SLC7A3, ACTN1, GLCCI1, ARHGAP10, ZMIZ1, KLF11, PLA2G12A, ERBB2, PDLIM7, PDIA5, TH, CEP170B, WDR17, CTNNBIP1, PPP1R16A, ZG16, RPGR, GALNT4, VPS37B, CCDC117, FSD2, ACP5, APOBR, PGAP6, EXOC4, SLC39A4, BPIFB1, DGAT2, ACVR1C, STOML1, CARMIL1, CBX8, DUSP19, PCIF1, RBM42, CSRP2, EPB41L1, PDZD11, LYN, RNF144B, PDE5A, ST6GALNAC6, MOGAT2, LIPA, APBB1IP, COQ8A, ROPN1L, STK38L, FYN, GPR107, PALD1, DNASE1, TLCD5, SWAP70, GRK5, ST3GAL4, PDILT, NECTIN4, ITPR2, TRDMT1, SACK1G, AFAP1L1, TAB3, CCDC30, PLCL2, ACTN4, DNASE1L1, TDRKH, ZBTB38, CTTN, IGF1R, BAIAP2, ETV1, NFE2L1, F11R, CP, PDIA4, SERPINB5, SPATA2, FGF20, FRY, PRR29, TSHZ1, FOXN3, LASP1, HPCAL1, MFN2, MUC1, ADCY9, GSE1, KDM5A, CORO1C, RBL2, SLC7A9, POC1B, MFSD2A, MAN2A1, NBEAL2, TAOK3, ELMO1, SVIL, ERP29, GTF3C4, PELI2, NPPB, SRRM3, RAP2A, SRD5A1, EGLN3, ACTN3, XBP1, ANGPT1, PPFIBP2, MINDY3, SNX24, PRSS23, ATF7, VAV3, CA5B, FBLIM1, TIGAR, HSPB8, WEE2, CCDC50, FAM162A, PER2, DTX1, MANEA, TJP3, VGLL4, PTK6, GLIPR1, JUP, NCK1, IRF2, DOCK6, BCL2L12, DNAJC14, GNG12, COPZ1, ADCY7, IL7, ATP6V1D, ERBB3, EFNB2, MST1R, PLXNB2, MYO1D, PRRG4, LRCH1, UVSSA, STIMATE, TRIM3, BNIP3L, MET, PLEKHH1, CCDC42, PPIH, TXNDC11, ALG14, UNC93B1, CPNE1, NMU, PPP3R1, IL27RA, TENT5C, IL4I1, GALNT6, DDC, RAB6B, MED12L, FRYL, ABCG4, ZMYND11, EMC9, EHBP1, DAPK3, ARL4C, BMPR2

Column: rep-156-313-t004.xlsx-Sup_T4_cluster_3_x-Gene_Symbol
Caption: Supporting Table 4
Genes (70): PUM3, NUP37, SNRPD1, CDC16, RBM8A, GNL3, TPST1, CCT3, VKORC1L1, GMPS, UTP15, FGF10, BAG4, SNRPA, NAA15, SKIC2, GRPEL1, ORAI2, GLS, OLA1, IFRD2, ADCY2, MMS19, PDCD5, LSR, ABT1, GCLC, AKAP8, TOMM6, SNAPC5, TADA2B, CNIH4, PPIAL4A, INTS13, ARHGAP11A, REM1, LYPLA1, TRMT6, HNRNPD, TPP2, NUP107, DCAF13, DNAJA2, EWSR1, NUP155, HINT3, EXO1, RARS1, RTCB, SNRPG, ALYREF, HAUS1, RBL1, GK5, FARSB, MYLK3, LLPH, NIP7, HSP90AB1, RPP40, CTPS2, INTS12, GDPGP1, AIMP1, CCT5, PA2G4, SNRPD3, PAK1IP1, UBE2L3, KPNB1

Column: rep-156-313-t004.xlsx-Sup_T4_cluster_4_x-Gene_Symbol
Caption: Supporting Table 4
Genes (253): SMPD3, PDZD2, KRCC1, SMO, MXRA7, FGL2, SATB2, PPT1, EBPL, POR, STAP2, WWC3, RANBP3L, IVNS1ABP, EFNA4, RARRES1, LURAP1L, CYP17A1, TMEM106C, FARP1, SAR1A, UNC93A, FKBP14, LRP2, RRAGD, IRS1, SLC31A2, MORF4L2, BEND5, SMCO3, TNFRSF19, VEGFB, SLC27A6, DSG2, CTSL, SEPTIN6, PRKCA, FOLR1, PAIP1, OGDHL, GGTA1, TPBG, WLS, CRTAP, LTBP1, IGDCC3, FADS2, EEIG2, IQGAP2, CRYL1, TMEM139, BAAT, WTIP, ABLIM3, NAGLU, ATP1B1, STN1, AGL, B4GALT3, GCSH, SLC3A2, LPAR1, ABCA1, SCPEP1, LRRC3B, PEPD, SMPD1, RASSF4, KSR1, LRFN3, ST13, SLCO2A1, TNS3, TSC22D3, MAML2, DNMT3A, COIL, DSC2, ITPRID2, ANKRD55, GPR137B, TMEM47, TUBA1A, CTSA, AIRE, KGD4, GPX3, HS2ST1, BTG1, AQP5, CASTOR2, PLD3, FBLN1, ATP6V0B, ERRFI1, CTSD, KLF15, MFHAS1, SDCBP, MAN2B2, GCDH, STEAP1, LGMN, FUT6, MFSD11, RTN4R, CDS2, MCOLN1, NTF3, MTUS2, HMOX2, PGRMC1, TCAF1, MDK, AGA, CAPN2, CST6, HOXB6, COLEC12, ECH1, SERINC1, ARAP2, FMO1, GALNT10, MYLIP, LPGAT1, ZHX1, DSP, SPTBN1, POU2AF3, FZD2, GHR, CHST12, APOE, IL10RB, ABHD4, TP53I13, ZNF74, ATL1, SLC33A2, SLC3A1, VEGFA, NPC2, GOLIM4, POMGNT1, PROS1, PTPRJ, NHSL3, TLR3, RNF11, CYP20A1, NEDD9, CRISPLD2, SLC25A3, ABCC1, B4GALT5, ARHGAP26, SUMF2, TPK1, GNPDA1, ATP6V1G1, FBN1, FZD10, GPRC5C, SIK3, PDGFC, GDAP2, RGS17, SLIT2, MAL2, NIPSNAP3A, SLC9A2, MITF, ADAMTS3, ZFP42, SGK1, RHOBTB3, LAPTM4B, TBC1D8, RNH1, ADGRL3, SPAG1, RNF149, ATOSB, THRA, SMAD1, NCKAP5L, GATA5, CACNG4, GSTA3, TMEM86A, KHDRBS3, WDSUB1, CYP19A1, ABAT, CEP85L, BRI3, FOLR2, LAMA1, PLXNA2, C1GALT1, SLC13A4, TNRC6C, MAP1LC3B, PEX11A, EPAS1, NR3C2, PTGES, TLE2, FADS1, SAYSD1, TMPPE, UAP1, ABHD14A, HACD4, HMOX1, MTARC1, CD81, IL6ST, CTNS, GLA, UAP1L1, PACSIN3, SATB1, METRNL, FTH1, WDR83OS, GSTA1, PLA2G10, USP28, CHML, MMP15, MAGEE2, MXRA5, GLDN, UST, NEU2, SLC6A8, NPY5R, SEMA3E, INPP4B, IL1RAP, CD36, CCL28, FSTL1, AK3, B4GALT6, SLC2A3, MFSD1, GRHPR, PPARGC1A, SLCO2B1, RDH16

Column: rep-156-313-t004.xlsx-Sup_T4_cluster_5_x-Gene_Symbol
Caption: Supporting Table 4
Genes (326): MEST, FERMT2, RASSF3, MZT1, TIMELESS, GNG12, GPALPP1, R3HDM1, CSRP1, MEMO1, RNF38, TSR2, FFAR2, ELF4, MTHFS, MBD2, TNK1, CORO1B, AZIN1, YIPF6, PRKAB1, RPA1, TERF1, NRAS, WRN, DXO, AKIRIN1, LYRM9, SRM, ZDHHC7, MUTYH, EXOSC10, PLD2, SND1, DDX19B, HYOU1, RPE, DPY19L3, FMNL1, SEC11C, RNASEH2C, CIDEC, GRK6, DHX36, THG1L, BORCS5, TMSB4X, ELP4, ABHD11, DDX19A, PPA1, ZFAND3, CAP1, TTC39C, GLE1, TSLIG1, GNE, LRRC8D, CASP7, CDC42, EHMT1, CSTA, CLDN6, TMEM79, CAB39, AGPAT1, TIGD3, UBASH3A, DCK, LMNB2, MOCOS, NARS1, HDHD5, MAFF, TMEM39B, AP1M2, PIM1, SLC67A1, ANXA8, ACTA1, NCAPD3, MTOR, SERPINE2, MKRN2, HPSE, ACTB, LRRFIP2, NHLRC2, MGRN1, CTNND1, PMF1, PICALM, DBNL, MAP2K3, NCBP2, PAFAH2, UBLCP1, ZDHHC16, ASB3, PPP1CA, MYH7, ATG4C, SIKE1, RAD51AP1, GPR180, E2F1, GRTP1, NLRC5, CDKN1B, RPRD1A, SLC35C1, VPS4A, UACA, ASCC2, MTA2, COQ2, CHEK2, MPI, FECH, YARS1, TRMT112, DDX52, TAF4B, UFM1, POU2F1, TGS1, CDC42SE1, TPM1, ADAP1, EIF3C, ENTR1, PRPF6, SCAND1, YIPF4, INPP5B, ARG2, USP15, WASL, NCOA7, ROCK2, PDLIM5, SYAP1, DESI2, CEP44, THUMPD3, OR4K15, GJB3, SLC39A6, SEC23B, IGBP1, DHX38, STC2, DNAJC17, RBM17, SNX5, PLAC8, PTMA, GTF3C2, PTPRK, CEP19, SINHCAF, RNMT, USP22, AKIP1, CCNE1, NSUN3, BZW1, PYGL, KIF21A, EMD, WDFY2, TTLL3, ILK, PURB, PSMB9, TMEM229B, MYCL, PFN1, MGLL, UBA3, CTTNBP2NL, TTC9C, PEA15, ALDH18A1, CBFB, PHF20, VTA1, MTDH, SP8, DDX41, RPS16, URI1, NCOA3, PLAC9, KDM4C, CAD, CTR9, FAM76A, CTNNBL1, LHX3, PLEKHA2, VGLL1, CLASP2, CARS1, ELOA, ZDHHC2, LAMTOR2, YWHAZ, INTS6, INTS9, SLC30A3, PHF10, AHSA1, UBE2F, TPM3, USP5, RALA, CLIC1, RCC2, DPP9, MLEC, CSNK2B, PLA2G6, DENND5B, EXOC6, CNFN, SOWAHC, MYD88, SREBF1, SGK2, TNFRSF1B, DCP2, TNKS2, MOB3B, PDIA3, SDC1, UBR5, PIDD1, EOGT, SNX10, CAPRIN1, PAK6, CENPC, PPP2R5E, DNAJC18, SSH2, NPAT, CREB1, GJB5, DSTN, PKM, YME1L1, POLR2G, RPS27L, PPP6C, USP46, ATF6B, E2F2, PLSCR3, PLA2G12A, CDYL, CPSF2, PTPRU, LSM12, TRABD, PIN4, NUP88, CCDC12, PAXIP1, SLC25A10, COTL1, MCPH1, TPM2, STAT5A, FAH, GLTP, MRPL49, DPF2, SRSF10, ENGASE, UBQLN1, SBSPON, KCTD14, SMARCD2, USP12, GALNT3, FNTB, CREB3L4, CWC25, CDCP1, GAK, POLR1H, CTDSPL2, CBX3, LRPPRC, MTMR7, PARD3, SEPTIN10, PCGF1, TAP1, CTPS1, MLF2, TSLIG3B, STK24, TNFRSF21, TECPR2, TJP2, ENOPH1, PNRC2, MPLKIP, E2F4, TMEM184C, SERTAD4, RNF5, MRPL13, G6PC3, TCEA1, DPH6, BAZ1A, TLNRD1, ESRP1, SWSAP1, FBXO45, KIF14, HDAC8, USP31

Column: rep-156-313-t004.xlsx-Sup_T4_cluster_6_x-Gene_Symbol
Caption: Supporting Table 4
Genes (93): FAM20C, DOK4, CFAP58, CENPV, MXRA8, ZNF205, CKAP4, SPIN2B, ZNF219, GTF2I, COX7A2, GNPAT, HAND2, B3GNT9, MAGED4, BMP4, S100A6, ITGA6, ALDH16A1, KLHDC1, P4HA2, YBX3, GNAS, LTA4H, COL5A2, MRPS24, SMS, RCN1, BCAR1, STAMBPL1, PRICKLE1, FKBP11, TIGD2, CD200, BCAR3, TSEN2, AXIN2, PKP4, TIMM22, PRKCZ, RAB34, TLR1, RNASEH2B, REXO2, SCNN1B, FLAD1, CCND2, PLOD2, ZNF362, ISYNA1, HAPLN1, PARP4, PRKAR1B, AP2A2, EPHA4, DCN, ENDOG, KDELR3, GMDS, COL3A1, TCF4, AVEN, CD14, UGP2, LUM, ARHGEF40, P3H3, BCAT1, AKR1B1, GNG5, CNPY2, DDT, PID1, DUSP8, LARGE1, UCK2, PALLD, MRNIP, CEMIP2, TXNDC15, UMPS, SCML4, ANG, UBE2E3, CYP20A1, DHRS1, PRSS22, PPL, OLFML3, PATZ1, ACO1, CCND3, CMTM3

Column: rep-156-313-t004.xlsx-Sup_T4_cluster_7_x-Gene_Symbol
Caption: Supporting Table 4
Genes (171): PLCD3, FTL, DAB2, COL3A1, DISP1, AKR1D1, NR2F2, TEC, PGRMC1, GK, ASL, HOXC4, RETREG1, AFMID, PON2, MRAS, OPN3, ENAH, S100A13, SLC46A1, SOS2, TUT4, ATP12A, WWC2, ANXA3, ABCB10, OXCT1, SPATA7, TCEAL4, LPCAT4, HSDL2, PLA2R1, PTPN13, COL4A5, COL12A1, CGAS, GPM6A, LOXL1, KIZ, HEBP1, KRAS, CCL28, LITAF, MAGED1, FHDC1, GALT, PSEN2, DENND2D, PRDX1, BCAM, HIBADH, TP53BP2, ADCY6, CPVL, GTF2IRD1, SPMIP11, GNS, RNF19B, COL4A2, VEGFB, BNC2, SIPA1, ADAM9, MPST, GM2A, FASTK, ABCB1, PHACTR1, SFMBT2, IFT20, NBDY, UTP18, TANGO6, LZTS2, KIAA1958, IGF2BP2, PCBD1, ZNF532, ARHGAP12, TMEM144, SMYD2, TAX1BP1, GLDC, ZNF618, RNF187, CNDP2, SOCS6, FAM135A, COL4A1, TM9SF2, NPL, TRIP10, EMC3, IKBIP, SLC37A2, ZNF423, ARL15, TOM1L1, TRIM71, SH3KBP1, LAMB1, B3GNT7, CA4, BOC, ALDH9A1, ATP11C, SLC25A21, ALDH3A2, CCDC102A, CLYBL, COL1A2, CUL7, PXDN, RPS6KA5, PRDX5, PCCA, LPAR2, FTH1, SAT2, GPHN, MTO1, GPC4, PRR5, GNG11, PITX1, GALNT12, SGMS1, GRAMD1B, CTBS, ABCG2, EEF1AKMT1, TMEM62, HOMER3, ARNT, SCPEP1, TRHR, RARG, HACD1, DHRS7, MGST3, KIFAP3, ATP6V0A4, NUDT3, SLC17A5, CERS5, SCCPDH, PAQR8, DECR1, ADCY10, PMP22, PLA2G4A, CXXC5, GAB1, SLC38A6, EXT1, FSTL1, HOXB3, GCNT1, SGCE, EFEMP2, ALAS1, PEMT, ZNF711, MSX2, SLC2A9, DHRS3, ALDH7A1, RMDN3, SH3TC1, TMEM97, RCN2

Column: rep-156-313-t004.xlsx-Sup_T4_cluster_8_x-Gene_Symbol
Caption: Supporting Table 4
Genes (22): BMAL1, ZNF521, THEM4, PLPP3, CFAP210, CASP4, ZEB1, APP, IGFBP5, ALOX12, RHOBTB1, MAOB, RUSC2, UXS1, OSR1, OSR2, BCL3, DUSP26, BRINP1, PDGFRA, SLC26A2, PPP3CC

Column: rep-156-313-t004.xlsx-Sup_T4_cluster_9_x-Gene_Symbol
Caption: Supporting Table 4
Genes (10): CDK2AP1, TUBG1, KYAT3, NDUFS5, MARCKSL1, ARL3, NPM1, GLRX2, TOMM7, ATF7IP2

Column: rep-156-313.nxml--Gene_symbol
Caption: (absolute fold change >2, P < 0.05) are listed in Table 2 (up) and **Table 3**  Top 20 downregulated genes in the chorionic girdle at day 30, 31 and 34 all compared to day 27 chorionic girdleFABP1GPR162PTGS2RDH16LIL1BUnamedaUnamedbENSECAbib22537ENSECAbib7031ACTG2FMO1CA7HSD3B1ENSECAbib19764APL1ENSECAbib20332LGMNMTENSECAbib21165CYP17A1UnamedcTAGLN3LHFPL1ENSECAbib24713CPVLPLXNB1ENSECAbib16216ENSECAbib6927SLC46A1UnameddUnamedeCA4PLA2G10
Genes (19): TAGLN3, PLXNB1, CYP17A1, CPVL, ADI1, FMO1, LGMN, CA4, GPR162, LHFPL1, FABP1, PLA2G10, ACTG2, CA7, HSD3B1, PTGS2, SLC46A1, MCAT, IL1B
